Paper: PMC8583749
Source: Rummagene, which extracts columns of genes from supplementary tables. Genes are given as human symbols even where the study used another organism, and not in the table's order.

Column: ijms-22-11790.nxml--Target_Pre-mRNA
Caption: SSOs in cancer therapy are still under development, some promising preclinical results are emerging (**Table 2**)  Preclinical studies using splice-switching oligonucleotides in cancerBCLX (i.e., BCL2L1)BIM (i.e., BCL2L11)BRCA1ERBB2 (i.e., HER2)ERBB4 (i.e., HER4)IN-RAMDM2MDM4MKNK2PKMSTAT3
Genes (6): BRCA1, MDM2, MDM4, MKNK2, PKM, STAT3
